Paper: PMC13575156 (part 13 of 18)
Source: Rummagene, which extracts columns of genes from supplementary tables. Genes are given as human symbols even where the study used another organism, and not in the table's order.

Column: 42003_2026_10802_MOESM7_ESM.xlsx-tsIZ_e28vse37_results-Unnamed_1
Genes (1136): STK40, ZSWIM4, TRIP13, TMEM98, GPIHBP1, KHDC4, MYO9B, IGF2BP3, PLCE1, CTC1, L1CAM, SMTN, MTUS1, COL21A1, SCAMP4, GATAD2A, DSN1, LHX2, ACTR5, SPEN, PROSER1, REPS1, RTN4RL2, ZSCAN20, LY6E, EPS8, AMOT, MYBBP1A, OTX1, EIF3F, TAMALIN, DHX16, MELK, PHC2, ZEB1, TRAPPC13, CSRNP3, ZNF608, SMAD4, TACC3, AKNA, CDCA3, NFIB, ARHGAP29, RUMY1, LMNB1, LAMA4, RCC2, ARHGAP27, CASKIN2, KCTD10, LRWD1, CFAP100, RBM10, TMEM170A, CD248, PNRC1, URB1, PLCD1, IGF2BP2, SSRP1, ANGPTL1, NCAPD3, APLNR, KMT5A, GIPC3, PBK, REST, CD101, PABIR2, ADAMTS4, MAP4K4, UXS1, MECP2, MRPL4, PRDM16, STC1, PABPC4, FBXL14, WASL, CFI, RGS5, ETS1, PRKD2, SHKBP1, HJURP, SPINDOC, SP1, SLK, ILF3, ADAT2, SNCAIP, SNRPA, SYCP2, AHCYL1, CLK4, APBB1IP, TAF3, CNTROB, BUD23, NEK6, AHCTF1, ARAF, FAM193A, SUGP2, LIG3, PCNT, LAPTM5, MACROH2A1, GXYLT1, CBLL1, ZNF618, RIMBP2, INCENP, SYDE1, FZD2, WWP2, PRR3, PPDPF, TRABD, GTF2I, RBM42, ZDHHC18, FIBP, DDX17, KNL1, KANK2, BCL7A, SERP1, UBE2S, RP2, NCSTN, SMARCA4, CENPE, GPATCH8, UGDH, MXD1, MEX3D, MCAM, HHEX, HECTD4, P3H3, INTS6L, OSGEP, COL18A1, MIS18A, ERMARD, PPM1F, SBK1, SRC, ARL6IP6, ITM2B, RECQL4, MMS19, MEX3A, AKIRIN2, DEDD2, TRAF4, ASRGL1, CD177, MTM1, PAX6, RAI2, LHX9, PTCH1, ARHGEF26, EIF3H, BOK, RELA, STK35, TOR1AIP2, ATP11A, CBX2, SMARCA5, CEP72, PLEKHO2, CCT8, TET3, IGLON5, TFEB, DDIT4, PANK1, SLAIN2, UNC5B, TOP3A, SH3BGRL2, RRP9, SUSD6, LRBA, NID1, PREX1, SLC10A1, FLVCR1, B3GALNT2, CRAMP1, RPAP1, FAM117B, ZWILCH, SEMA4D, TFRC, SAMD4B, GADD45G, ACLY, KDM5B, TRAM2, CDC42EP3, TAF1A, CRLF3, FOXC1, NHLH1, KIF1C, LRRC42, INPPL1, KDM2A, RND2, DNAJC1, ING1, MCM7, RPL13, HECA, PTPN1, SENP2, CCM2L, ZBED3, ASF1A, GLUD1, ZFP64, HIPK1, CACHD1, CHD1, MEGF6, HNRNPAB, CCDC30, BHLHE22, PBRM1, SAPCD2, ECE1, ZCCHC3, HAUS5, AKAP8, DRAXIN, GRHL1, EML3, CHAF1A, QPCTL, SAP30, EVPL, TLE3, RAD51C, KMT2C, CASC3, AXIN2, PTK7, BANP, SIVA1, FOXN3, USP7, PAXIP1, TIAM1, MAP3K3, SLX9, CTH, ENAH, METTL27, SBNO1, TRIM24, CBFB, PRKX, PHB2, TAF10, TRIP10, P2RX1, TP53, RAB11FIP3, CILK1, TROAP, RASL12, GM2A, NID2, SMC4, RPL34, CDH24, BMP1, RWDD4, RAP2A, TMEM164, SKAP2, NFIA, SYNCRIP, PDCD6IP, CEBPG, ZNF34, PDE1C, CILP, MCM5, CTBP1, SNRNP40, DDX25, EZR, PLEKHG2, SPPL3, PHIP, NFRKB, SMARCAD1, ZNF142, LEF1, GLI3, UBXN7, PLVAP, MXI1, HEY1, RASSF3, SOX11, BMF, SPOPL, HNRNPA0, UBXN2A, HEATR4, NES, PHC1, PAQR3, SPTBN5, KLF13, SMURF2, BMX, RHOBTB3, NGDN, BAZ2A, ATPSCKMT, SRRM2, EPOP, IL17RA, PIMREG, IPO9, CHEK2, KANSL3, PFAS, POU6F1, ZNF470, IKBKB, CREBBP, TRMT13, SPC24, SERPING1, UBP1, RAB13, PALLD, TMPO, TCOF1, GIMAP4, USP39, SKIDA1, EP300, SRXN1, CDK4, ANP32E, RAF1, ITFG2, RAB8A, NCAN, FBRSL1, LILRA6, ZNF74, GGCX, SERAC1, ISG20L2, NUP214, PDGFB, TFAP2C, ARID1B, PPP2R2B, KCNQ3, SMNDC1, NELFA, NDC80, DNMT3B, TECR, MCUR1, SRSF6, ATG7, MYO1H, CSNK1E, RNASEH1, ARID2, LCOR, OTOG, MYBL2, TMEM201, BTBD7, SCRT2, SCRT1, CHIC1, GSE1, EPAS1, FAM124B, MCM3AP, EHBP1L1, ALOX5, ACCSL, DDX39B, NOP14, UHRF1, LDHD, EPHB4, EHMT1, KPTN, ELAPOR1, INHBB, ITGAM, QRICH1, POM121, TGIF1, KATNB1, TMX1, HCFC1, AURKB, JARID2, STX2, LIMK1, FOXG1, KLHL7, ZNF573, LTBP3, AFDN, VPS54, ANKEF1, PTPRS, ZNF276, TTLL12, IGFBPL1, ZBTB17, CALR, FRYL, CCDC102A, RPL28, CNOT3, ACSS3, COL4A1, PCGF2, PUS7, HDGF, PLAG1, SLC15A4, CDK2, ZNF334, VASH1, CACNB1, COMMD3, SPRTN, PHF8, UBE2R2, TOP2A, GJA5, KLC4, EMX1, ETV3, PTBP1, IL6R, CEACAM16, RCOR2, PSRC1, RHBDF2, ZNF286A, ZFP36L1, CPSF1, AKAP17A, ZMIZ1, URB2, MTMR14, EXOSC9, ANTXR1, TMEM219, PABPC1, HK2, FKBP5, FOXF2, FMNL3, SLC29A4, UBE4B, KIF20A, GUSB, TGFBR2, TRMT44, ATAD2, KDM1A, POLH, EAF1, SULT1A1, GUCD1, ELF4, MTMR4, RALGAPA2, CNTLN, MYH10, CDON, KDM5A, DENND4A, CDKN2C, DMRT3, CCND1, ATXN2L, VARS1, RCC1, MSRB3, ZNF366, CCSER1, CKAP2L, PARL, WDR46, CBFA2T2, EVA1A, VANGL2, N4BP1, PGAP1, NT5DC2, BUB1B, NCAPG, TAL1, MYT1, UBE2I, CASQ1, SKAP1, TTL, IRAK1, SMPD4, WIZ, COL6A2, CLIC4, DMRTA1, CDH5, ABCC9, SMAD5, BMI1, FOXP4, PLAGL1, GSTM1, IGSF3, BGN, GPT2, NUP93, PRDX2, MMRN2, KIF23, PPP4C, PCLAF, CREB3L2, NIT2, CACFD1, RIC1, SAMD7, CHKA, HEXD, CRKL, NRN1, MINDY1, SFSWAP, ZNF48, PISD, DTX2, OLFML2A, OSBPL5, CYYR1, USP13, NAT16, NCAPG2, NOC4L, FYN, MLXIP, HMGA1, RANBP10, BRD3, TTI2, ATAD5, AASS, PHF2, PRTFDC1, ALAS2, ESPL1, MPDZ, CTNND1, ADCYAP1, BCL9, WDR26, DAB1, WDHD1, ZC3H14, CBX8, STX16, LGALS9, GPSM2, CDK12, KLF4, BCAM, POLD2, PODXL2, GSTM3, MED24, RTL10, BTNL9, ARID3A, PATL1, VASH2, NAGA, GAB1, NEK7, COL6A1, MMP14, FST, MMD, PTGFRN, HAVCR2, WDR62, E2F7, ZNF8, CECR2, KCNAB3, MTR, WNT5A, TMEM131L, TIMD4, KIF18A, UNC79, PAXBP1, RIN3, ICE1, GALNT3, FAM78A, MASP1, ZNF362, CEP55, CNOT6, ZKSCAN7, PXDN, BRCA1, RTKN2, DISP3, GIPC1, NEUROD6, RCOR1, RPS6KB1, GRN, DOT1L, SMO, ANXA4, DLG5, USP16, MPP7, GEN1, ALDH4A1, PXN, C1QA, CAVIN1, TOP1, SLC38A12, NUMA1, FAM222B, COXFA4L2, TCF7L1, FANCD2, GPRC5C, NR1D1, STK3, KIF11, EZH2, CORO1A, MSI1, FLI1, TTYH3, TOB1, DEPDC1, CHD2, PODXL, ZNF703, HBQ1, ARHGAP25, NF2, ANKRD60, BRD2, USP40, ZCCHC8, BABAM1, IFITM2, ACTG1, DRC8, MLYCD, GTSE1, SH2B2, SLC7A1, ATP11C, PARD3, LUC7L2, BCL6B, EOMES, HTRA3, PRR14, EIF2D, RACK1, CA14, ANKRD13A, ELL2, TMEM54, PPIP5K2, EPB41L5, HIPK2, FAM107B, EPB41, CTTNBP2, BICRA, IQGAP3, AURKA, SZRD1, COL4A2, ARHGAP17, FOXK2, ZBTB7A, CCNB2, RGS18, PPP1R18, MSI2, KIF2C, UBAP2, MED12, ECM2, SFR1, KCNK6, CCDC88C, ZMIZ2, ITPRIP, DMAC2, PRDM15, EFNB2, MLLT10, SCNN1A, MKRN2, LIPG, ELOB, GRIA1, HYCC1, CHSY1, TENT4A, SNRNP70, SEPTIN2, MCM4, NCKAP5L, NEUROD2, SLC25A1, RNPEP, BCL11B, ELAVL1, TNPO1, KCTD9, FBXO11, MED27, ANKRD39, TIAM2, RBM38, CDC25A, FAM193B, ZNF438, ADGRF5, CCDC158, IGF2BP1, SLCO2B1, SPC25, GALNT15, SLC37A4, PCDH18, TRERF1, LMO1, DCBLD2, RRBP1, DAP, IRF8, BUB1, MID1, PDGFRB, RASGEF1B, DCLK2, H2BC21, SNX14, ALG6, BRD1, ZNF664, TAF4, ASTE1, SMAD6, CD93, HDLBP, UBE2Q1, TBC1D10B, NCKAP1L, DBN1, PIAS4, AGO1, TRIM56, KIAA1755, GGT5, RBM25, SRA1, PIM1, STAB1, MYCL, CALCOCO1, DNAH9, YY1, ARID3B, PARP4, HDAC2, NATD1, THOC3, FNDC3B, CEP128, UACA, ADAMTS3, PLK1, RAD54L, ARHGEF7, VIM, DNAJB1, ADI1, FZD1, MSH2, AUTS2, PIK3R3, ARID1A, SLC16A4, TIAL1, MAVS, ROCK1, TGFB3, CDK13, PAK4, RBM27, C1QB, POLE3, DAZAP1, MAU2, KIFC3, DOCK2, RAMP2, E2F2, RBM33, MLEC, EIF3A, HPCAL1, ADGRL4, PDE7A, BOC, SLC6A12, ST18, CLDN5, C21orf91, MAD2L2, MYCN, COL5A2, GMEB1, PIM3, SEC24B, DTNB, SMOX, ZNF583, POC1B, CD99, ASCL1, TXNIP, SOX5, PCTP, MCM3, UBE2G1, NPFFR2, NOL4, ABL1, KCNN1, EFNB1, SLCO2A1, TAF1, SFPQ, PDIA5, KIF15, CABP7, HNRNPDL, RBPJ, PPRC1, PET100, PHRF1, BICD1, RPS14, CDC42EP1, FGFR2, MDGA1, RFX5, HMG20B, TRA2A, CDKL3, ERCC8, APCDD1, PDGFC, KDM3A, TWNK, DPY19L2, FN1, GAB3, TBX1, LLGL1, PRKD1, COX20, ROBO4, PPP1R14B, SAMD4A, MBD6, PLCB3, LRP8, TENM4, SF3A1, TCERG1, CSF1R, CELSR1, GIT2, ALDH1A3, RUNX1, NFIL3, RUFY2, POLE, UBAP2L, AJUBA, TMEM131, SOX7, TTC12, PUM1, NCOA6, TIE1, ESCO2, CUX1, LARP1, VAT1, SLC2A1, SUN2, KAT6A, MTHFR, GALC, DNMT1, ZDHHC16, NCOA3, CD74, CPSF7, SRRM4, EBF1, SOX18, PTCH2, RBP1, EIF4EBP2, EPHA2, ASB1, SNRPB, NEUROD1, CTBP2, BAP1, TCF25, IGSF6, CDK1, RGS10, SAFB2, SLC38A2, ANKRD6, TMC6, RANBP9, AMOTL1, RNASET2, ADGRG1, SLCO5A1, SNX1, DLX2, KLHL24, TLNRD1, ANP32B, SPATS2, TTLL4, TRIM71, GPC2, IL17B, GALNT14, DENND1B, RPL10, RNF122, RPS25, SYTL3, FSCN1, CCDC15, MINDY2, MCM2, RPS5, ZNFX1, EEF2, SHB, CENPW, ATAT1, TRAF7, PTX3, FAM120A, TUBE1, KCNH2, CENPP, LDB1, FUS, ETFDH, STON2, TMEM38B, DMRTA2, BAG6, ZNF771, STK38, PCBP3, DUSP1, FOXN4, ARHGAP11A, TSC22D2, EPB41L3, HSPG2, VWF, SOAT1, HINFP, CENPV, FOXO6, TBCCD1, USHBP1, CREM, CHD7, DBF4, ZBTB2, ADAMTS19, TTC36, TAF5L, ATXN7L1, ALKBH3, IDUA, EML6, SORBS2, PRDM8, CDK20, ZNF652, UPF3B, CD34, MFNG, WASF2, PHLDB1, AHSP, TNRC6A, USP49, ZNF646, DLL1, NFYC, SOX17, SHE, ERG, MTERF1, NOS1AP, BSG, SEMA3G, FRMD5, ROBO1, CYTL1, ZNF829, IGDCC3, AMER2, HUNK, TIGIT, MCM10, GPAT4, CRACD, AKT1, PLEKHG3, TP53INP1, COG2, DHX37, PHF21B, CENPF, SETD1B, ETNK1, EFS, ITGA5, NPC1, YTHDF2, WBP1L, MYBL1, SLC39A1, MN1, ITGB1, C1QTNF5, GATA2, ZFAND3, STXBP2, EYA3, FAM221B, PDIA4, NKD1, SP9, DCAF11, BAZ1A, CDC42EP4, ZMYM6, RBBP6, MRPL28, EIF4A3, SCAF4, ASAP2, CLEC12A, KLHL17, TGM2, COL1A2, CYTH2, TARS1, SPIDR, DIRAS3, TIMELESS, SCD, GJA4, SH3RF1, SIPA1L2, PCIF1, EMX2, GJC1, SLC25A29, TEAD2, PDGFD, XPO5, NHSL1, ARNT2, FAM76B, BCAR1, RNF44, P2RY12, INPP5D, KANSL1, SLC20A1, ABHD5, DACH1

Column: 42003_2026_10802_MOESM7_ESM.xlsx-tsIZ_e28vse37_results-Unnamed_11
Genes (1566): TAC1, N4BP3, PPM1H, B4GALT4, PLXNC1, TBC1D8, BMERB1, SHISA9, TMEM117, COBL, SAXO2, ATP6AP2, CRABP1, TMEM177, KCNIP1, CACNB4, SIL1, RSPO1, NSF, RIMS2, CYSTM1, GUCY1B1, PPFIA4, CHRM1, GYG1, S1PR2, KCTD13, EHD3, OSBPL6, SMIM17, LRRC73, ARHGDIB, NDRG1, HTR2C, VSTM5, PVALEF, SLC8A1, KCNIP4, HACD1, KLHL5, ITGB5, ABLIM1, THBS1, PRUNE2, ATP6V1B2, SLC68A1, ZNF385D, LYNX1, LRFN2, NRG2, CLVS1, ADAMTSL3, MTUS2, LRRC27, ATRNL1, RTN1, ERCC3, LGI2, SAMD12, CNTN6, ZDHHC23, LRPAP1, FXN, BRINP2, B3GALT1, MYO5A, ME1, RGS9, ALCAM, SPTBN1, YPEL4, DTNA, NETO2, YPEL5, GJA1, NDUFS1, PTPRT, KIF9, DIO2, BBS10, GABRG2, ADCY7, PEG10, DOK7, GRM1, ITGA6, HK1, RIOX2, RNF215, DNER, TMEFF2, RXYLT1, MATK, GPC5, SLC66A3, FXYD1, CLTC, RAPGEF5, TRPM3, NCAM2, RAB26, ANK3, KLK5, LIPA, BEX5, RAB33B, MME, PDE8B, PGM2L1, KLHDC9, MYRIP, TMEM132C, ANO1, TTC9, GAP43, KCNT1, CNNM1, HAPLN4, BBC3, WDR37, YWHAZ, CXXC5, FZD9, BPHL, RFX4, KCNIP2, SERINC3, AGPAT3, RASAL1, ESM1, GYG2, GNAL, ALDH1L1, RRAGD, CARD10, BRINP1, HYI, COL22A1, PPFIA2, DKK3, ERICH3, NMBR, EXOC6B, GRIK3, TMEM260, NEBL, CHD5, OLAH, NTN4, BDNF, TRIL, HTR1F, SPRYD3, LUZP2, SYN1, SPIN2A, ELOVL4, NCS1, SMYD3, NEURL1, RGS2, TGM3, ATP2B4, CRBN, SERTM1, TMEM130, SLC39A12, PCDH20, CACNA2D2, CASKIN1, FBN1, PRRT1, AMZ1, EPHB6, KCNH5, KCNA2, GVQW3, CNTN1, SYNDIG1L, SPOP, CPXM2, PSD2, FNDC10, DPPA2, ZRANB3, PLPPR4, NPNT, SLC16A14, SLC25A4, ERC2, GRM7, SLC35A5, PDZD2, M1AP, IKZF2, LRRTM2, B3GALT2, FAABTP, ELOVL2, DLD, CX3CL1, ASTN2, THNSL1, LDB2, OMG, MET, NDFIP2, HES5, CDC42EP2, CHODL, KLHL13, OMA1, SGCD, CHRM2, PGK1, SGMS1, OSCP1, PCDH10, GRIN3A, ZNF804B, LDHA, FAM199X, LPO, CAMK2N1, DPP4, EGF, SNX13, CDH10, OPRM1, ATP6V1A, CD83, ADAMTS18, PCMT1, PDE9A, PNMA2, CHGB, VWC2L, ZMYND11, CLASP2, CPNE5, POT1, TUSC3, TNR, GNPTAB, PTH1R, VAPA, WIF1, CALN1, SYT2, HPRT1, FSIP1, CA7, RASD2, COL25A1, SYT1, OXR1, HTR1A, FAM131C, MAOA, STAU2, TRHDE, VSTM2A, EPM2A, LRRTM4, GNAT1, RHOD, ACOT7, ZBBX, GABRA5, VAMP2, RGCC, BCL2L10, GLOD4, ORAI2, TRADD, EPHA3, VPS50, CCDC110, CD9, FBXW7, SLC6A11, PLXNA4, TICAM2, KLHDC8A, TNC, ZBTB47, RAP1GDS1, PRRG3, RAB3B, SNTG1, DCAF4, FRY, HS3ST1, ADGRB1, DGKI, SCD5, LRRC55, CHST11, FRMD6, VSX1, SCAMP1, ANGPT1, ITLN1, PHYHIP, CLMP, PIGK, RHOV, KERA, PSD3, ODAPH, SPP1, GPR37, SYT13, ATP2B1, NR3C2, PDIA2, SCRN1, GRIK4, MTA3, GNAZ, ARF3, FAM234B, CHP1, CATSPER4, ADGRL2, TMEM35A, FBLN5, KAZN, DEF8, NT5C1A, SETD7, ATP6V1C1, CEP126, MLIP, SLC16A6, TMEM59L, GOLGA7B, PRKCE, LRRN3, DOCK5, EPB41L4B, GPR63, ME2, GRM4, LRRC4C, SOSTDC1, NME8, CFAP97, AFG1L, ZDHHC2, KCNG1, SSR3, DIPK1A, SLC29A1, SCAMP5, GSTO2, NRCAM, CYS1, ANKMY2, ADAM23, SHC4, UBXN2B, DUSP2, GABRA1, RSPH4A, CAV2, SMYD5, JPH1, GPC3, LRRTM3, DGAT2, PJA2, TRPC6, XRCC4, UBB, RDH12, ANO4, STK32A, SLC24A2, RNF145, ZFHX4, TMEM178B, CDH13, NDUFS7, ELFN2, SPRN, GPR12, OLIG1, ASPHD2, PALM2AKAP2, CDH22, ADAM22, DTD2, IFRD1, OSER1, SCEL, PSMA6, PRKAR1B, PLPP3, THY1, HIVEP2, VWC2, STAMBPL1, LARP6, OBI1, TSPAN7, ANKRD46, AKAP5, FAM3C, ARHGEF38, CA8, PLPPR1, NKIRAS1, GPR137C, CYP46A1, SYT7, NDUFB4, DOCK9, OCIAD2, LYRM1, CIPC, PRKG2, STMN2, RWDD3, MICAL2, CLEC2L, ALDH1B1, CCDC85A, TNFAIP6, PPP2R2C, PPP1R1A, FLRT2, PPP1R14C, PGRMC1, TRIM7, ANK2, E2F5, NKAIN2, CLRN1, SNAP91, GFPT1, CNIH3, CAPN1, AFG2A, RAB2A, CAPZA1, PABPC5, PARM1, UPP1, PREPL, SLC22A15, ST6GAL2, TK2, LYPD6, STAC, SSX2IP, CD247, PPP2R5A, ITIH5, TP53I11, AGBL4, PTPRJ, NDUFB2, DST, ITGA3, STK17B, KIF5A, NPY1R, CLVS2, NECAB1, SCG2, PRKCZ, ATP1A1, RAB15, RAB3C, MMP24, TJP3, COL5A1, WNT5B, FBXO16, EGLN3, GRM3, MRPS27, PTPN5, INPP4B, DUSP26, PEG3, ARHGAP20, GDF5, GPRASP3, DNM3, OSBPL10, FBLIM1, PCOLCE2, NCOA7, NPEPPS, KCTD3, PFKFB1, SNX16, MORN3, SLC7A3, ITPR2, TPGS1, TMEM38A, PRICKLE2, SLC15A2, LCMT1, ETNK2, OLFM1, CHRNA3, CPNE6, PCDHA1, PRORP, RAB31, PHGDH, DACT3, DLAT, TSPYL5, SV2A, ALDH9A1, PYM1, PLCXD3, WNT9A, SDK1, PMM1, ARL6IP5, TANGO6, CHRNA7, SVOP, SPRY2, WNT11, UNC13C, IGFBP3, RHOF, MGST3, TMEM240, NALF1, HSPB3, AKAP7, ST8SIA5, CAMK1D, PHKA1, TMEM102, PHKB, FAR2, RORB, SSTR4, GLP1R, LMCD1, SYT17, DMXL2, KLF6, NBEA, F12, ART5, CHST2, NUDT13, FAM135A, HCN3, RFTN2, CCDC32, ETFA, FBP1, LRRC3B, SLC12A5, WSCD2, GREM1, RIT2, LYVE1, CNTN3, SUCLA2, SCG5, GALNT13, PARP8, PRKCB, SLC35F1, SEMA4A, CDH9, TTI1, ADCY1, AK4, LNPK, FCGR2B, PRKG1, ADCY8, LRRTM1, CPE, RASD1, TRPC4, NALCN, ZNF232, PRR16, GPKOW, DUSP15, SYNGR3, SLC44A1, SOCS5, GRM5, NEGR1, CACNA1C, LIFR, NRIP1, PTH2R, SERPINB8, DRD1, CSMD1, NCOA4, CCDC8, RAB5IF, ZNF12, ANGPT2, B3GNT7, CTSO, KIT, RNF112, CAPRIN2, CREG2, EDNRB, MARCHF3, CMPK2, SNPH, ADRA1B, CLCN5, MEOX2, FAM81A, VLDLR, MAPT, CCDC47, FLACC1, WDR86, TCEA3, PDE7B, IQCE, PTCHD1, PIK3R1, NUDT9, PDGFRA, RGS8, PHF24, RAB18, TIPRL, RUNX2, BEND6, MPV17L, HMGCR, SIAH2, CRTAC1, CISD1, STPG4, NDUFAF7, IQSEC3, CYP4X1, FER, TRNP1, CAMK1, DZANK1, SEL1L, CRHR1, SLC7A14, MAP3K21, MCU, FUT4, CCDC112, HS3ST2, OXCT1, ZNF709, ZNF385B, DAW1, TRPM4, NXPH3, ALOX15, FAM169A, CSMD2, HLA-E, CHRM3, MAS1, GPR176, PDCL3, SELENOS, CDH3, PLP1, ABCD3, SV2C, SAMD8, SLC9A6, DNAJC12, POLI, PPFIA3, PCDH17, RALA, TRUB1, SLC2A13, ABLIM3, PRKAR1A, CHN2, SEL1L3, GPNMB, MYLIP, FAM241B, DIXDC1, PCDHA7, EPHA10, CMBL, ITFG1, RABEP1, NPTXR, CHST12, TMEM275, NR3C1, DPP10, GFAP, SPOCK2, DSCAM, NAPG, OPRD1, SV2B, ARMCX2, KANK4, SLC25A12, FAM167A, RFC2, YDJC, ADAP1, SLCO4C1, SEPTIN14, TSC22D3, LOC102724560, AGTPBP1, DIPK1C, MAP2K4, SYNGR1, ANOS1, SSC5D, KCNJ3, KCNK3, COA7, KCNK1, ARHGAP22, PPP2R5B, IFIT2, IQUB, DRC1, SLC12A8, NOS1, GABRB3, RUNDC3B, FADS3, DNAJB2, ENTREP2, GABRG1, WDR1, RTP1, RGS4, LYPLAL1, KY, HTR7, MAN2A1, CBLN4, SMOC1, PCDH9, TTC22, PTK2B, CSRP1, MAGEB4, FBXL2, EIF4E3, SPTLC1, HAS1, RGS7, CACNG3, RBP4, RASL10A, BAALC, KCTD18, NLRP1, DSC2, PFKP, MFSD6, DAAM2, CCDC184, ABCA5, MRAP2, MTURN, TMOD3, TTC23L, TMEM181, WIPF3, MAOB, DNAH11, MSMO1, FAT2, SNX7, PRKAG2, SLC6A7, CA11, VSNL1, STXBP5L, BMP7, PSAT1, KCNJ10, LRTM2, CNTNAP1, MAPRE2, GABRA4, ZNF641, CD200, SLC1A3, PKP4, FGF20, TUBA4A, RGS9BP, ALDH1L2, ODAD3, CHAC1, REEP2, CRISPLD1, RIMS4, HS3ST4, CAMK2D, MANBA, RIBC1, SLC4A10, UNC119, SOX9, JAKMIP3, PINK1, SMARCA2, LAMTOR2, TSHZ3, STXBP6, FKBP2, PEX1, EPCAM, GABBR2, HCN2, MB21D2, FN3KRP, OSBPL3, LANCL3, CACNA2D1, KLF9, TMEM150C, LPIN2, PAM, PARVB, IL1RAP, NXPH2, UBE2E2, HNMT, ARPP21, FOXP2, SNX25, ACSL4, NLN, NRSN2, CKMT1A, BMP2, NRP1, PLSCR5, ZDHHC14, KCNH4, GPR85, CREB3L1, GHITM, MTRES1, MTCL1, ASIC2, CFAP61, LRRC8B, CD47, SLC14A1, JAZF1, NTF3, GRIA3, CADM3, FAM110A, KIAA1217, GOLM1, PARP10, HMGCLL1, NRXN1, TRIB2, PAQR9, VMA12, SELENOM, ADGRL3, CDKL5, LAMA1, POSTN, STUM, IGFBP5, ZNF37A, DMGDH, SALL2, ITPRID1, SYNGAP1, CAPNS1, EFNA5, GRID2, FREM2, GFRA2, SYNPO, ERO1B, TAB3, VDAC3, RNASEL, DCLK1, FAM43B, EPHX2, BMPER, HTR5A, MAL2, CPLX3, STMN4, NPAS2, GPR149, APBA1, GREB1L, PRKAA2, CLU, B3GNT2, HMGCS1, KCNA6, RAMP3, NTSR2, PTPRE, VCAN, FBLL1, BRMS1L, EDAR, MATN1, ASB8, ACOT2, HEATR5A, SSPN, YIPF6, NDRG3, SNX10, SH3D19, KCNS2, DPH5, NGB, SLC60A1, CYP27C1, ANKRD63, SPINK5, BMPR1B, GLRA2, LANCL2, MYH4, BMAL1, RDH13, KCNC4, SNAP25, GARNL3, GNS, LORICRIN, PTPN13, EMC3, REV3L, FAM131B, RBM24, GPRIN2, APOD, ADRA2A, LGI1, LSM11, FFAR4, RTN4RL1, CNTN5, CHMP2B, USP25, SULF1, MMP16, FASTKD2, GALNT18, NEURL1B, TUB, SCP2, RAB40B, CXADR, LMAN1, ABHD4, NELL2, SLC6A9, NKX1-2, SHC3, MBP, CELF4, EMC7, MFAP3L, GJD2, TRPA1, MTTP, RHPN2, NGEF, FGF12, PHYHIPL, TSPAN15, EPS15, KCNH1, RBM11, KLHL2, CHSY3, MEF2C, ZNF784, RAMP1, ZNF41, AAGAB, PLCB1, MRPL34, GABRD, GABBR1, PCMTD2, TMEM17, SOBP, SOD2, FAM163B, PRXL2B, PTGER3, PSD, ABHD3, PXMP4, SCRG1, B9D1, ATIC, AGAP2, ANKDD1A, AK7, GPR6, B3GAT2, PCBD2, TM6SF1, ANO3, ITPKA, NPTX1, GNAO1, TMIE, ZNF804A, POLR3B, GPR22, RNF170, PID1, WASF3, PEX2, REXO2, MICU1, TMEM254, ANKRD34A, UNC13A, DEPTOR, PIGL, KIF26B, ITM2C, ASIC4, STK32C, KHDRBS3, ATP1B1, GDA, COPRS, CLCN3, ZNF699, KCNMA1, NCALD, ST8SIA4, WASF1, AMPH, TNNT1, XYLB, GAS6, BLTP1, SLC1A1, DBX2, SLITRK5, STARD4, CUX2, ZNF566, ELAPOR2, PSMD10, EGR1, KLHL33, ZDHHC22, NEDD9, FRMPD1, CNTN4, RAB3IL1, TMEM158, FAM219A, CADM2, NTS, GET1, SULT4A1, AP4S1, DOC2A, SCARA3, SLC9A7, SLC48A1, SPTB, CALB1, ARRDC3, CACNA2D3, FKBP6, WDR31, KCNV1, RAB27B, SACS, FSTL1, SCN9A, TEX2, CSMD3, PLAAT1, NDRG2, DHX32, ATP6V0D1, OXTR, PTN, TMX4, CDKAL1, DYNC1I1, STYK1, CERS4, TPPP3, KDM4C, HPN, PCSK2, TSACC, AK5, RCBTB2, MSANTD1, IFNGR2, PAX2, GNG2, FABP3, SYNPR, ZNF365, SYT12, GBA1, KCNA4, LNX1, BCAN, DRD2, KCNQ4, ESAM, PRSS35, SERPINB1, FLYWCH2, GDPD2, DNAJC15, KNDC1, CERS1, BBIP1, GPM6B, TSHZ2, DMP1, CACNA1E, BCAP31, CHST1, HPS6, ARHGEF3, VIP, LRRC3, COG5, SEZ6L, TCEAL1, SLC35F3, KCNJ11, COPS8, NTRK2, TENM1, RNF125, PDHB, ZNF770, CCN3, FHDC1, PCSK1, SPATA6L, DLEU7, LIPT2, MTMR9, PPARGC1B, ADGRB3, SPARCL1, HTR2A, PLCD3, COG7, DYNLRB2, LINGO2, TMEM163, AQP4, MANSC4, ATP1A2, THSD4, MAPDA, PITPNM3, SLITRK3, GPD2, HTATIP2, PAK6, CST3, LYSMD2, UNC5C, LCTL, CRIM1, SCN2A, BRMS1, VCAM1, AVPR1A, MAP2K1, UBIAD1, IGSF21, RCAN2, ABLIM2, EGR3, SYNJ2, TM7SF3, PRICKLE1, PTPRA, DBNDD1, FAM181B, ARHGAP24, IDH3A, PTCHD3, SOWAHB, BTBD17, PICK1, LMO7, FIBCD1, MIA3, NEXMIF, COCH, QPCT, TMEM196, NQO2, RRAGB, LHFPL5, GABRB2, CHRNE, GAS7, OLIG2, GABRB1, CDH18, CCK, RCAN1, KLF11, SH3GLB1, CAMKV, LUM, PCP4, CCKBR, OXSM, COL26A1, SEC11C, CAMK2B, F8, KCNJ4, TLCD4, ISM1, NETO1, CGREF1, TPBGL, HSPA9, PDE1A, EHBP1, TRMO, EEF2K, PATJ, F8A1, CLSTN3, SCN3A, KIF6, CA3, HAPLN1, VPS41, ATP1B2, DGKB, CYP51A1, LRRC8C, EPB41L1, ZC4H2, KCNK9, PMVK, CXXC4, SLC30A4, ARFGAP3, REEP5, CSGALNACT1, SHTN1, SHFL, C1QL2, FAXDC2, ARL2, SYP, KCNN4, SH3GL2, IFT57, ALKBH8, SULF2, TMEM132B, CPVL, SLC5A7, ESYT1, ACACA, HSD17B2, PDGFA, KCNT2, UBL3, ARL4C, AMER3, FECH, GABRA3, MFN2, GPR26, TIMP3, ATXN1, HDAC9, ZCCHC12, OPRK1, PLPP1, KCNK12, PCCA, AKAP11, PLA2G7, FADS6, TMBIM6, RASGRP1, NR2F6, F2RL3, WFDC2, TMEM107, SYNE1, PRSS22, DTX4, MAP3K5, PKIA, PLAUR, PCYOX1, SPINT2, VPS26C, PRSS23, CD6, ENPP1, NTM, IDH1, XKR4, SPON1, ARHGAP44, CSPG5, LRP1B, HTR6, NLGN1, ETV1, C1QL1, CCDC166, SLC23A2, LMO4, FNTA, FKBP1B, LMBRD1, PPARGC1A, FBXO2, DYNLT3, ARL1, ATP6AP1, ZDHHC24, MAP9, KRT19, GLS2, ZDBF2, NIM1K, CCSAP, GPM6A, AP5S1, CA10, SLC26A11, ADAMTS2, TRPC5, AMN1, DNAAF19, CLDN23, BABAM2, RSU1, LRRC10B, ADRA2C, ARHGAP9, CNKSR3, ST8SIA3, SYT16, NSG1, AMIGO2, OLFM3, KLHL32, HDDC3, LHPP, ENDOD1, HEBP1, PNOC, PDE6D, SERP2, KAT2A, GPC6, ATP6V0B, EEF1A2, PPP3CA, THEM6, BEAN1, REG4, TRAPPC3L, TDRKH, AP2B1, VXN, OSBPL1A, GRINA, ADGRA1, CPNE2, ETV4, RAB6B, ATP8A1, FNDC9, NCAM1, UST, GALNT9, ADAM11, CXCL14, SCOC, ADTRP, PDE4DIP, CYP2S1, GATM, SLC30A10, PRPH, AHI1, ROR1, LGMN, PDP2, EEF1AKMT4, TNFRSF11B, REXO4, DOC2B, CYB5A, FUT1, DNAJC6, UBE2QL1, CDH6, TPBG, SDK2, EGFR, DYDC1, CNRIP1, SUMF1, ECRG4, CEP131, SLC6A15, CCDC88A, TRIM58, METTL15, CAMK2A, TM4SF5, GCAT, NWD2, CCDC116, CPNE8, GRM8, KCNJ16, RAB36, PDXK, SPMIP1, FHL1, CYP26B1, AKAP6, RGS1, RALYL, ZYG11B, PECR, PPP1R9A, CAMK4, STRADB, VOPP1, TMEM51, KHDRBS2, WNT4, DNAJC16, MBLAC2, PRKACB, FNDC4, PPA2, COL14A1, TCP11L1, PCDH11X, RGMA, SYNC, IQSEC2, CDS1, CDC23, FAM124A, LYRM9, SNX30, MYORG, GPR75, HEPACAM, ZBTB3, MAP2, WWP1, CYP1B1, XBP1, KL, STX7, SLC7A2, HS6ST3, ITGA7, MARCHF4, SLC25A14, MXRA7, NAPB, FAM135B, SEMA3D, FRZB, TPPP, TYSND1, SYBU, THAP1, PNPO, PRR7, NAV3, CDH20, DIRAS2, CCDC136, CHL1, PTGS2, ENPP2, SOX8, KCND2, CCDC169, SLC5A1, RASGEF1A, SEMA3E, MCF2L2, TF, GPR155, NDP, MDGA2, SCN3B, TRPV2, MFSD1, WDPCP, TAGLN, DUSP16, SLC2A3, PLD6, AIG1, SLCO4A1, CYRIA, PRMT5, UBE3D, GABRA6, KLHL8, NT5E, TMEM132A, BLCAP, ARRB1, CAMK2G, NECTIN3, DUSP9, SERPINB2, FGF14, SLCO1C1, NGLY1

Column: 42003_2026_10802_MOESM7_ESM.xlsx-tsIZ_e37vse42_results-Unnamed_1
Genes (791): TLNRD1, NDUFA8, PPIL1, AKAP9, GABRB2, PRORP, LRRC75B, KATNA1, NSG2, NIFK, FAXDC2, CDC23, ZKSCAN5, HNRNPM, SATB2, PELI1, AP2B1, TRMO, SPATS2, TMEM59, RAB5IF, GPR22, NIN, ACTR1A, CNKSR3, WDR12, MED10, ZNF18, LCMT1, LSM6, SOBP, STMN1, RANBP1, BRD7, NSG1, SORT1, ABCB7, FBLL1, MTRES1, CFDP1, CSTF2T, CAMLG, EIF2B2, CCT6A, PSMC4, WDR53, NUP54, ROBO1, PJA1, C1QBP, UQCC2, OSER1, LSM3, RBIS, PRKACB, CYP27C1, FAM114A2, DRAXIN, PDE1A, FAT4, TIPIN, CD2BP2, CHRM2, WASF1, PRSS35, TTI1, KLHL1, RPRM, HMGA1, TTC5, LRIF1, TP53BP1, DYNLT1, DERL1, TXNDC9, YPEL5, TUT7, USP47, ZSCAN2, RRAGB, PKNOX1, RAI14, TMEFF1, DCPH1, MRPS11, KHDRBS2, CRBN, TSTD2, ARMH4, POSTN, NOL11, HTATSF1, ABCE1, ZNF143, DARS2, LMO7, SLC25A14, ZNF791, FIG4, ATG4A, KIT, RBX1, MOB4, INPP5F, SLC39A6, DDX47, CNTN4, STOM, SLA, NDUFAF7, EPC1, IER5, ZC3H10, DDX18, UBE2E3, PSMD6, PSMA2, IPO5, CCDC32, SLC35B1, PDE1C, LRFN5, RXYLT1, DPH5, POLR1B, B3GALNT1, SOX5, SLC26A4, RAB2B, TMEM50A, INTS12, HSPH1, DYNC1I1, RAB23, DISP1, HPS6, ST8SIA2, VPS72, FNTA, ALKBH8, ZSCAN21, NMD3, PPFIA2, HIKESHI, NUP205, BLVRA, IBTK, EIF3D, KIAA0232, GEMIN6, ILKAP, ZSCAN12, FAM13B, PWP1, KHDRBS3, MMUT, KIDINS220, TYW2, KAZN, BTBD3, BBIP1, NETO2, SAYSD1, RBM4B, HNRNPR, ZNF624, PPIE, GOLGA5, TRPM3, ZNF638, INIP, ABITRAM, DCC, DENR, NTF3, NREP, ZNF333, NAV3, CFAP97, XTBD1, METTL14, DCTD, FASTKD2, SRSF7, ASCC1, PAFAH1B2, TRIM32, CSRNP2, XRCC5, PWWP3B, AHCY, LRRC4C, UBXN2B, PRDM8, LRRC37A2, TBP, RIT2, ZNF354B, VPS45, SCAPER, GTF2B, PA2G4, DYNC1I2, PDCD2L, NFIB, SMKR1, ZNF461, LSM5, OSCP1, RBM7, KLHL20, RO60, DKC1, TRIM67, KAT6B, DIS3, MGARP, SMC3, ATOX1, PSEN1, NBEA, SLC1A6, PAK5, DNAJB5, TXNRD1, HS3ST1, CDC123, LRG1, ADAM19, TASOR2, SEPTIN6, FTSJ3, CPNE1, DUSP19, FOCAD, RALYL, ATG14, TAB3, EBNA1BP2, TCAF1, ZNF804B, FBXL5, COPB1, PUM2, SNIP1, ANKRD44, ZBTB12, ZNF705B, PTPRO, HDX, PAFAH1B3, NEDD9, SUMO3, NCBP1, SAXO6, XPR1, DPH7, KTN1, PSMD7, ARL6IP5, ZNF79, AP3M1, MITD1, SRPK1, DPM3, ADCYAP1, TRMT112, COPA, HES6, CYTH2, CCT4, ZBED8L, NUBP1, PCMT1, DLG2, FRA10AC1, LRP6, CNR1, DPPA2, HMGCR, NDUFB4, SERP2, LIN7A, EAPP, NELL2, MRPL48, NOP58, ACTR10, GSKIP, ESM1, ORMDL1, ST6GAL2, TSC22D1, SMYD3, MSANTD4, DPP4, GPM6A, GPR27, FUNDC2, KMT5B, MRPL44, USP33, MACROH2A2, RFC2, SYPL2, METTL2B, SEC23IP, ATP2B1, SEMA3C, MIER3, PYM1, CEBPZ, UBE2J2, OFD1, PDIK1L, SDF2, ZNF805, CCDC14, GOLGA7, RAMAC, TAF9, ZNF20, SNRPB2, ANK3, CLVS1, BCS1L, MRPS23, LRRTM3, ZNF250, RNF169, ERGIC3, RBMX2, NEUROD2, ZFYVE9, SLC35F2, SPHKAP, UBALD2, CDC7, ZC4H2, VIPAS39, PRPF4, H2BC26, UTP11, SLC41A2, GATA4, CNIH4, KLF6, ISCA2, EIF3C, EIF2AK1, VPS26C, SLC40A1, LIPT2, WDR33, ZNF518B, CWC15, VMA21, TCEA3, REXO4, UTP4, TCP1, FKBP4, COMMD1, CHN2, PCDH17, SYNRG, RCC1L, KIAA2012, DCAF4, DNAJC7, CBX1, SSBP2, RTF1, MRPL45, PRSS23, ZNF214, GART, DNAJC16, HSPD1, UTP6, PPP1R10, VRK2, UBB, CSTF1, ZFP69B, PACRGL, DDX1, ZNF239, GABRG2, MTX2, BUD13, PSMB1, SSC5D, EPC2, MRPL14, INTS10, NAP1L4, FAM107B, RFC4, TDG, CREB1, LRRTM4, FGF18, WDR3, C1QL3, ANKRD12, FEZF2, STRADB, CTCF, DCTN3, RBM18, FARSB, BUB3, ZDHHC13, DNAJC17, TEK, ERCC3, ZNF329, PIH1D1, ZC3H6, KANSL2, SAE1, FAM161B, NKAIN1, ZC2HC1B, BDNF, FUBP1, ABT1, DDX21, ZPR1, CNTN5, ZNF274, ELAVL4, RMDN1, TAF12, POGZ, FBXO25, NUP107, LMNTD1, DHX15, SEMA3D, B3GALT2, SNX12, PLCL1, ZNF713, SLC24A2, CTR9, COG5, WDR36, PRPF3, HEATR6, UBE3D, DBR1, CCDC66, SMARCE1, SF3B3, PPP1R14B, RPA2, INTS7, IWS1, ZNF317, GPC2, NOP56, TSPAN13, SLITRK1, HOXD4, EFHC1, LTO1, STK38L, SENP1, RBM28, MLLT3, MMP16, MEA1, TCHP, SEMA3A, UMPS, RTN4RL1, RSL1D1, RNF182, UTP23, COPS3, CTBP2, ID2, CEP170, ASB8, POP7, TNPO1, MPC2, SUPT7L, ZNF804A, NEGR1, SLCO3A1, APTX, DNAJB11, HECTD1, MRPS27, EXOSC3, MEX3B, QTRT2, LIPG, YWHAQ, CTH, NDUFAF1, CCDC91, MED7, ZNF614, CCT5, TXN, ERH, ZDHHC6, ATF7IP2, SYT4, KLHL2, LARS1, CLP1, SLC35B4, DTNB, EIF5B, MICALL1, FBXO42, ZNF511, DHX29, HOOK1, ZNF189, TIGAR, CASP8AP2, FBXO21, RUNX1T1, PKIA, SMARCAD1, PRKAR1A, WDCP, EXOSC6, ZNF641, OPRM1, MRPL11, REV1, TWF1, DDX6, CEP41, EIF4A2, ZEB2, CRCP, MFAP1, PCDH11X, TMEM69, TRIM68, RORB, GRIP1, TMEM200A, ZNF473, G3BP1, PDE9A, TP53INP1, BCL2, CCP110, ZBED4, OST4, BACH2, ZW10, COX7A2L, RRP1B, POLR3A, GPR37, MRPL34, ACYP1, SUMO1, DCX, FAM131A, FBXO38, ZDHHC24, UTP3, AKAP8L, TAF7, WDR48, PROKR2, ISLR2, NIT1, POLR3B, EED, SERF2, SLC1A1, CDC37L1, DAB1, CWC22, GPATCH11, STXBP5L, GGPS1, MARCKSL1, LRRN3, NUDT5, CEP70, RNF34, HSPA4, INHBA, RSPRY1, DPH3, ZNF280B, CCT2, PPID, CRIM1, OBI1, CD200, CCNJ, FEN1, ZNF19, ADGRL2, KARS1, CCZ1B, CHORDC1, ITPRID1, GTF2E1, MMADHC, PAPOLA, SNAPC3, ZNF133, THAP1, KCNK12, KLHL7, TEFM, TERF2IP, EPHA3, MTFMT, THNSL1, DYNC1LI1, IGF2BP1, AATF, GPR19, CHCHD3, ZNF565, GNAI3, ZNF263, RANBP6, GRPEL2, MSH2, FBXW7, TRIM36, RCN2, NOB1, SLC20A1, ZNF711, LSM4, VDAC3, NDUFA12, CCDC191, SLF1, ADRA2C, RPAP2, GTF3A, LRATD2, MRPL39, ZNF347, MRPL19, SCG5, ENOX1, DNAAF10, ZNF709, SHISA2, MED4, SERINC1, ATP6V0B, RARS1, LDAH, PIK3R3, MOSPD1, JAK2, CHURC1, SLU7, TRNAU1AP, KDM1A, CSMD3, AP1S1, STMN2, RSPO3, AARSD1, ZNF215, TNR, LCORL, POLR1C, SCCPDH, DNAL4, USP42, ORMDL2, MAPK8, PBX1, IP6K2, YTHDC1, SNRPD3, PLEKHA8, NEUROD6, ALS2, CNIH3, SLC25A26, HDAC2, SNRNP27, ZNF3, BLOC1S3, CRYM, DNAJC12, DCLK1, PSMD13, USP16, KCNH5, JAKMIP2, METTL6, TRPC5, YEATS4, ZCCHC12, ELMOD1, CCAR1, CNOT2, ANKMY2, PPP6R3, RNF2, LRTM3, GPR85, NDUFB3, LBH, CDK5RAP1, TMED2, ZNF22, ACTR6, SEC11C, FAM135B, SLBP, ATF7IP, TIPRL, DCUN1D1, NUP155, CHCHD2, VIRMA, MRPL13, RRP15, LRRC49, TRMT6, RND3, LEO1, ZBTB18, YARS2, LRP1B, TSNAX, DPYSL3, LIN7C, LIN28B, NEUROD1, MSRA, MIEN1, HACD3, INA, UTP15, HDAC8, BMS1, UGCG, GVQW3, ATIC, RAB3IP, POU2F2, RERG, PLAA, FLRT2, SPOUT1, HNRNPAB, AGO4, CDO1, POLR2B, VMA12, HSPA5, CENPV, TRA2A, ALKBH1, VCAN, PDCL3, FASTKD5, RPUSD2, EFL1, HTR1A, ZFP37, ZSWIM5, ZFP30, G3BP2, PPA1, CDH2, GABRA1, AP1G1, TRAM1L1, ARHGAP11A, LRP12, CRNKL1, COPB2, DCAF7
